Paper: PMC12343363
Source: Rummagene, which extracts columns of genes from supplementary tables. Genes are given as human symbols even where the study used another organism, and not in the table's order.

Column: BNEO_NEO-2024-000457-mmc2.xlsx-Supplemental_Table_2-Gene
Genes (19): ASXL1, BCOR, CUX1, DNMT3A, GATA2, IDH2, JAK2, KIT, KRAS, NRAS, PPM1D, PTPN11, RUNX1, SETBP1, STAG2, TET2, TP53, U2AF1, ZRSR2

Column: BNEO_NEO-2024-000457-mmc2.xlsx-Supplemental_Table_7-ligand_complex
Genes (22): AGTRAP, ARPC5, AVP, CALM1, CCL5, CD40LG, COPA, GNAI2, GNAS, GZMB, HLA-DMA, HLA-DPA1, HLA-DRA, HLA-DRB1, HMGB1, IL1B, LGALS9, LTF, LYZ, MDK, NUCB2, SPON2

Column: BNEO_NEO-2024-000457-mmc2.xlsx-Supplemental_Table_7-receptor_complex
Genes (23): ADCY7, ADCY9, ADRB2, CD4, CD74, CD9, CHRM3, CXCR3, CXCR4, ERAP1, HAVCR2, HMMR, IGF1R, INSR, ITGA4, ITGA5, ITGAL, LAG3, MYLK, NUCLEOLIN, PTPRC, RACK1, TFRC

Column: BNEO_NEO-2024-000457-mmc2.xlsx-Supplemental_Table_9-Dendritic_Cell_Immunophenotyping
Genes (8): CD14, CD19, CD2, CLEC9A, GYPA, NCAM1, PTPRC, THBD
